Source: Rummagene, which extracts columns of genes from supplementary tables. Genes are given as human symbols even where the study used another organism, and not in the table's order.

Genes (6): GGCT, GLYAT, GLS, SFXN1, ITGA2B, QPCT
Column: jf3c05199_si_001.pdf-2-Reference

Paper: PMC10870765
